Paper: PMC12453924
Source: Rummagene, which extracts columns of genes from supplementary tables. Genes are given as human symbols even where the study used another organism, and not in the table's order.

Column: CRIPE2025-8859738.nxml-Table_1-Gene
Genes (19): ADAM8, VENTX, PAOX, ZNF511, FUOM, CYP2E1, MTG1, ADGRA1, PRAP1, TUBGCP2, SCART1, UTF1, CFAP46, NKX6-2, SPRN, CALY, ECHS1, INPP5A, KNDC1
